Paper: PMC11605269
Source: Rummagene, which extracts columns of genes from supplementary tables. Genes are given as human symbols even where the study used another organism, and not in the table's order.

Column: ART-76-1705-s003.pdf-1-EV_ID
Genes (9): HDAC10, HDAC11, HDAC2, HDAC3, HDAC4, HDAC5, HDAC6, HDAC8, HDAC9
